Source: Rummagene, which extracts columns of genes from supplementary tables. Genes are given as human symbols even where the study used another organism, and not in the table's order.

Genes (11): ACTA1, B2M, FAP, GAPDH, GATA4, HMBS, HPRT1, MYH14, NPPB, SRF, TAGLN
Column: PHY2-13-e70425-s001.docx-0-Primers

Paper: PMC12179408
